Paper: PMC6582306 (part 1 of 3)
Source: Rummagene, which extracts columns of genes from supplementary tables. Genes are given as human symbols even where the study used another organism, and not in the table's order.

Column: Supplemental_Material3.xlsx-Module_genes-turquoise
Caption: Supplemental Material3 - Supplemental material for Identification of the Molecular Events Involved in the Development of Prefrontal Cortex Through the Analysis of RNA-Seq Data From BrainSpan  Click here for additional data file
Genes (1158): HRK, ANKRD62, CYB561A3, PFKP, RXRA, CRYBA2, IKZF3, PCED1B, SNX8, NCOR2, PLXDC1, OR1C1, TULP2, SMPD1, SNU13, TMEM129, MYO5C, CSF3R, LPO, CHRNA1, PCARE, PAX7, CPEB1, CYP46A1, PIGV, IL4I1, TOM1, PKM, ZC3HAV1, FAM162B, SIGLEC14, ENG, PLA2G4E, SLC52A1, LY6D, TRMT2B, GPR151, TMT1B, TLX2, HTATIP2, IRAG2, TRIM66, KCNS3, TSKS, NPPC, CELA2A, SERPINB12, FRG2C, CYP2C18, CALHM2, CMTM8, RAB40B, MTNR1A, TMX2, GSAP, GLB1L3, TNS1, GSTT1, NEFM, OR2T12, THOP1, TPO, CD247, SMOC2, RNF157, UROC1, CDKN2A, CA13, RCAN2, MYPOP, RAB29, RPTN, HNF4A, SCARF1, KLHDC1, GPR83, HSD11B1, LTK, RAD21L1, F8, MMACHC, VSTM4, GPR6, FOXQ1, AMPD3, FLRT1, IRGM, PM20D1, FAM153A, SLC22A4, DYNLT3, TYRP1, NAGS, BHLHE41, HTR5A, SLC12A5, INMT, CCNO, PTH2R, LURAP1L, SUSD2, GPR78, ZP1, MYH9, FABP9, TRIM14, ABCA9, HPCAL1, CYP4A22, AMZ1, GAPDH, SLC22A10, ICAM1, CA7, SIRPA, HSPB7, NCR3, NCDN, IFNA8, CD274, GNA15, KIF1A, TMEM26, ABHD12, INPP1, ITPK1, HRG, C6orf136, MCHR1, ZCWPW2, KCNC1, CD5, OR10H5, ST8SIA5, CCKBR, TBC1D3H, SCN2B, PDE1B, TYRO3, SFTPD, CD300LF, SBSPON, CLEC19A, AP5S1, KCNT1, LCN10, SOHLH1, ELSPBP1, AVPR2, VWA5A, MRGPRX3, CD163L1, KLK10, CIMIP5, WNT8A, SLC66A3, SYN1, KRT81, ALDOA, ARHGAP27, WNT2, TOMM34, FHL5, RIMS3, DUSP29, PDE6H, SLC46A3, SPATA20, SLC6A13, SLC25A41, FYB2, SPTBN4, AQP12B, EML2, LCN8, KLHL34, ABCB6, TOX2, RAB40AL, KCND3, G6PC2, ADRA1A, SLC26A4, RET, DLGAP2, ME1, KBTBD12, IRS4, GDE1, TBC1D3G, TTC34, CTXN3, C10orf95, FGF22, GSTM4, PYHIN1, STIM1, ZFYVE28, BSND, TEK, USP2, CYP17A1, IL1R1, MC3R, DAZAP2, SLC6A2, TREM1, DNAH9, LYLDT1, TRADD, TACR2, GYG1, PCBP3, LCN1, MYOM2, CD53, DHRS7C, SHC3, KCNC4, DUSP5, MATN2, RNASEL, WHAMM, SHE, ABCC3, LARS2, SLC22A17, PRKCQ, MMRN2, EPOP, ABCA7, KCTD8, MPI, SPATA4, HHLA2, SLC2A3, PIGZ, FCRL4, PODN, SH3BP1, CAMTA2, CIMAP1D, P2RY6, GPA33, TCHH, BCL7B, SGCD, GAB3, BIRC3, CAMK1G, ANXA7, DPYS, SLC24A4, GRM8, CYB5R1, CBLN3, ANKRD24, PLPP1, CAMK2A, DMTN, CACNG5, SIDT1, MPL, ECE1, MAP3K5, MYH11, DIO3, MYBPC2, FUT1, HABP2, PRDM1, CIT, CD300LG, PSORS1C1, TPRG1L, SYNM, ITGAX, C11orf91, DNAJC25-GNG10, PNMA3, SGSM1, IFNL3, PTPN14, MINK1, CA4, C10orf67, FAM219A, POM121L2, MRGPRE, SLC12A1, DMRTC1, IFI30, OSCAR, DESI1, CLRN3, GUCY2D, CDKL1, KCNJ1, NOL3, MALL, KCNIP2, CALHM1, PCDHGC3, VSNL1, MAS1, PPP1R3F, WSCD2, ABLIM2, TGM5, MIGA2, MFSD12, ABCA4, RBP3, OR14I1, GSTT4, PABIR2, GSTO2, NPFFR2, CSPG4, ZNF831, PLPP7, EPB41L4B, R3HDML, ITK, HLA-DQA1, SHH, PI4KA, NME9, BTC, MXRA7, IZUMO1, P2RX6, IRF5, CHMP4C, HIPK4, ACTN4, MSRB3, GDF1, NPTX1, VASN, XYLT2, CEACAM1, PGK1, CCNDBP1, RMDN3, DYNLT5, PHLDA3, C12orf76, KCNK15, VXN, SLC60A1, CTSA, CD81, VIPR1, ZNF503, HLA-DOA, JPH2, MAPK8IP3, PURA, TMIE, SLC12A8, ZCWPW1, GPI, BGN, UGT2B4, ADRA1B, TUBA4A, PSAP, BCL2L2, RSPO4, SPATA2, FSTL4, LAIR1, OXCT2, IL6R, CTSD, NEFH, KCNJ2, NKX6-3, KRT3, ATP9B, ACSL5, CASP10, JUNB, CCR9, MYLK, ABCG4, ASGR2, TPTE2, TFE3, KLC2, TNIP3, KLHL30, MAN1C1, LGI4, ASTL, GIPC2, ADTRP, SRPRA, TPST2, SLC25A45, GLRA1, PEX19, MEI1, CXXC5, HIBADH, TICAM1, IDS, TLL2, CLEC14A, IQSEC3, ZNF385B, MYADML2, BSCL2, ZFYVE21, AQP9, TENT5B, CPA4, EBI3, ANO1, PPIP5K1, TRAM2, NCF4, DEMA1, STX19, SUSD4, ADORA1, CAST, OPRD1, ATG9A, ATP10A, BCO1, TNFRSF14, PYCR2, TSPAN19, SRXN1, UNC80, BTN3A3, GDF6, RNF208, ABRA, GREB1L, SOWAHB, SGPP2, SIRT5, CACNB2, PDXP, LYNX1, KLHDC7B, CH25H, TPSD1, M1AP, KCNJ9, FXYD5, CPNE9, TMEM107, SHD, KRT86, CLN8, S100A5, LIPC, XKR9, GBP2, FBXO2, LCN15, IL7R, SUSD5, NOS3, MAPK4, GPM6B, CYP26B1, IL17REL, SMAD3, SCTR, SRL, ATG7, AKTIP, HEXB, KCNG3, PLA2G4A, IGSF11, MOV10L1, ETV7, PDE8B, ANKDD1B, RBPMS2, ANKRD42, GJD4, LTAP1, BHMT, PARVB, DTNA, PRODH2, FHL2, GPR137, PERP, ACR, TBC1D21, SYNGR1, TRPV6, IFNA1, MGLL, SYNPO2, SMYD2, BMPER, STBD1, TMEM252, SLC38A11, SNX20, HHIPL1, SNURF, EPDR1, MRAP2, ABCC5, GNAT2, NEU1, KCNG2, BAIAP2L2, DCAF8, MAPKAP1, MRGPRF, TNFRSF1B, ABCG1, SERHL2, TPPP, DNAI7, FADS6, GALNT9, IQCF3, FLT1, GABRD, PIK3IP1, MEFV, MR1, SULT2B1, SLCO2B1, TK2, AARS1, OR2S2, CAMKK1, SMYD1, SHANK3, DNM1, CES3, SERPINA7, SYCE1, G6PC3, STRA8, DLEC1, S100A7A, VDR, CD59, DUSP2, GDPGP1, SYNPO, DGKQ, CYS1, KRT84, KIAA1217, SERPINE2, NEURL1, BICDL2, TOLLIP, LINGO3, CPO, GREM1, OBP2B, PRKAR1B, ETS2, LILRB1, BMP8B, ZDHHC22, ACTN1, VPREB3, MAP1A, NACC1, FHAD1, CNTNAP4, N4BP2L1, ZNF366, CLPTM1, ENAM, PEBP1, IL22, CEBPB, SLC27A4, MSC, KCNJ14, GJB3, RHBDF2, DENND1C, RABL6, HRH1, IGSF8, PNMA5, ESAM, TMEM17, CBLC, EFHC2, GPR75, SERPINB9, BNIPL, PTGER4, LDHD, ATP6V0A4, IGSF22, HLA-DQB1, C3orf49, OR1L3, GRB7, ROS1, CDIP1, KCNK6, NPAS2, LCK, MESP2, ARHGEF6, PLEKHA6, IL9, MCTP2, TGM3, PTF1A, FNDC5, LHFPL5, DTNB, CREB3L3, RARRES1, CABP4, HLA-DRB1, FERD3L, IRF6, PANX2, GPATCH4, SUMF1, OAZ2, MAOB, SNAI3, THEM4, CNTNAP1, TTLL13, GFOD1, SPATA45, SIRPG, MREG, RTP1, CCDC89, SYTL2, GAS2L1, RS1, ALOX15B, CCDC28A, ITPRIPL2, CAPN8, UNC5A, CALCB, RIPK3, CDH22, ATP12A, ANXA3, ZBTB7C, GDF7, EFCAB12, SAMD4A, CNGB1, ABCC8, ANXA11, WNT6, FAM47E, DOC2A, TTC8, FANK1, RAP1GAP, MADCAM1, CSRNP1, INPP5J, KNG1, PKP3, MINDY4B, APOF, CCM2, COX11, ADRB3, SLC45A4, CYP2S1, ZBTB4, TNP1, RANGAP1, PSG5, COBL, LSP1, MTCH1, GRAMD2A, MYLK3, DAGLA, DNASE1L1, VAV1, IGFL2, CRB3, STEAP1, MELTF, TLE5, EOGT, ALDOB, NRG4, DTNBP1, SOWAHA, TMEM151A, ARSA, CAMK2G, DRD1, HABP4, CEACAM6, CDC42EP2, ATP6V0C, SLFN13, VSTM5, LCP2, HNF1B, IL36R, VWF, TIPE1, CPLX1, FAIM2, TXLNB, SSTR5, SSTR3, SHC2, SPACA9, RNF128, NAPA, OR4F6, NOMO1, NLRP3, M6PR, JCHAIN, SLC22A25, TRPA1, MYH13, CATSPERE, SYT2, ZC3H12D, TMEM109, TEF, BDKRB2, ZBTB47, GABRE, TNFRSF11A, KLHL38, DDAH1, LAMP5, SNTG1, NR3C2, TAPBP, SFTPA2, ICAM3, LOC102724197, SP7, C12orf71, CASQ1, DGLUCY, PEA15, SNX17, MCOLN3, PTER, PCK2, GALNT16, HTR3B, TSPOAP1, RFPL3, DVL1, LY6K, KRT83, DUSP22, CACNA2D4, PRH1, ADPRHL1, SPDEF, C1S, FHIT, SPOCK3, VWA7, GPNMB, THY1, PNPO, TMEM132E, DGKG, FGD2, PNCK, DNASE2B, CRACR2A, CNGB3, MFAP3L, DRG2, TIPE3, DUSP3, MT1B, KRT5, CLDN20, ADRA2C, EME2, RAB11FIP5, PAH, DENND2D, SLC24A1, RASD2, ACTR1B, XRRA1, UGP2, OGDHL, NOD2, FOSB, UTF1, IMPG1, EXTL1, CELA2B, SLC35F3, CHCHD4, TRIML2, SLC7A8, STAR, CDX1, AQP7, SLC5A1, ELMO1, KAZN, WFIKKN1, SLC17A9, TTLL11, SEMA4A, GPR157, IVD, EPM2A, UBE2D4, MS4A14, HRH3, NEBL, NAGPA, FAHD2B, FBLN7, GABRA6, SLC29A1, MAST3, PRXL2C, CRIPTO, BDKRB1, SIDT2, SLC2A8, SLC22A14, MYH7, TMEM243, ZNF488, MAPK15, DKK3, PEAK3, TMEM230, PPP6R1, GPR82, ASS1, ANKRD9, PKLR, WNT9B, TMC5, HTR1B, HLA-DRB5, SLC6A7, MYADM, LINGO4, NUDT16, CASKIN1, RPH3A, OR1J1, RIOX2, CPNE5, SIAE, B3GLCT, ASB1, PGBD5, MGAT5B, TECPR2, ALOX12B, DNAJB13, TMEM130, ZFHX3, RNF148, PRAP1, GOT1, MBOAT7, FETUB, PRDM11, LPXN, STAT6, NINJ1, TAP2, CCER1, SOD2, ATPAF1, NTRK2, NOX5, IL23A, GHDC, ABHD8, FOXL2, TMEM179, PRSS16, NFKBIZ, THPO, CASP9, PRR13, FOXRED1, TNFSF13B, CFAP52, WIPI1, TTC24, ROPN1, DOK7, DRAM1, NHERF2, LAMB3, TSR2, ZNF541, ALK, FBXO9, SLC25A10, ANGPT4, TSPYL2, OAZ3, ADARB2, GBA1, PEAR1, HDDC3, SLC39A13, CLCNKB, SCN4B, DNPEP, PARP14, NCF1, OTOGL, RHBDD2, UBXN10, LYSMD2, TTC6, GALNTL5, HLF, IRF1, OR51E2, CHST5, IL12RB1, SPTSSB, PMEPA1, DGKA, SIRPB1, RAET1G, PDZD7, AFP, THNSL2, GPX3, ANGEL1, GBP4, HTR1E, RAD23A, PPL, STARD6, SPNS2, EML6, SPMAP2, SLITRK2, GPR176, SMPX, CNGA4, GPR52, CPNE4, SYN2, CIROZ, ARL5C, ZDHHC11B, LRRC32, BABAM2, ADGRA1, GBP5, OTOF, SYT12, CACNB1, BORCS5, TCEA3, COL23A1, PPARD, TECR, OR2M3, NFIC, ABAT, FEV, YIPF7, SNPH, LGR4, TMEM244, ACAA1, C5AR2, NR1D1, PNLDC1, SNED1, MPP1, MDH1, PLA2G4D, PPFIA4, C1orf115, SLC67A1, ZBTB7A, AUH, FAAH, ATP6V1E1, NLRC4, EGFR, MTURN, GALR1, PTGES, PNPLA6, ASIC5, TBC1D8B, SLC25A22, SNX21, ATF3, TP53AIP1, B3GNT9, PDZK1, PPP1R3D, SLC20A2, TLCD2, MED29, PPT1, CAPN11, HAS1, PLA2G7, NT5C1A, RNF144B, PRR35, C1QL1, FAM221B, TIPE2, PDE4A, KNCN, HAO2, CDCP2, OR2AG1, INHBE, PLEC, DNAJC5G, ASB5, SLC9A5, RNLS, TMEM52B, TRIM29, FAM53A, KIAA0513, RGS5, DNAJB2, PORCN, CCND3, CFAP65, PKDCC, SLC41A1, PRTN3, NMNAT1, KCNK1, CHST1, FKBP11, FILIP1L, EVPL, TESMIN, MDH1B, NHSL2, SLC7A4, PSCA, DCBLD1, POPDC3, TTLL10, TSC22D3, DRD5, GNG10, MCMDC2, UMODL1, ODAD3, AGMAT, PLEKHS1, WDR93, ANKH, LPCAT4, GPR141, TNFRSF4, ARHGEF25, HAND1, KLHL10, STN1, CAPS2, ADRB1, P4HTM, FICD, FECH, LIAT1, COASY, PARP3, NOMO2, KY, C11orf87, MAFK, ACSL6, OSTF1, GBP7, CARD11, CITED4, MAGEB2, RAPGEF4, TRIM25, TTC39A, RASAL3, CT55, WNT2B, CD164L2, FATE1, HTR6, TEX44, PBOV1, GLS2, CES5A, NRAP, FN3K, CCNI2, CCM2L, SLC9A1, TMEM214, SSX5, NUDT7, PACSIN1, OPN3, TPBG, KCNQ4, OPRM1, AANAT, ELOVL7, EHD3, PDE11A, SORCS2, PER3, WBP2, KLK5, TAS2R9, CARD9, EHD2, ZDHHC24, KLF16, SNAP25, BHLHE40, TTC22, RFPL2, CHIT1, ZNF365, PPP1R12C, DYNLL2, TOM1L2

Column: Supplemental_Material3.xlsx-Module_genes-blue
Genes (858): ASPG, ALDH16A1, SPR, DIPK2B, TMEM64, FBXO17, SIX5, AK3, ELF1, MCM10, IQGAP1, AK2, CCDC74B, RAB42, HMSD, KIFC1, KIF22, SLC2A10, DNASE2, SCAMP2, CD5L, MLEC, SLC39A1, ADGRD2, GAB1, FKBP14, SIVA1, CDCA8, AUNIP, HAUS7, C5orf34, ALDH9A1, DDX11, LMNB1, ADAMTS9, HMGCL, MORN1, PM20D2, PRSS21, CRTAP, CDC14A, PKP2, HEY2, SUV39H1, ELN, PTPN13, PGM1, TMEM267, GLYATL1, RASSF8, HNF4G, KHNYN, TNMD, TGIF1, EME1, TOB1, ZNF619, CDCA7L, CRADD, FZD8, TTF2, TMTC1, CABP7, BICC1, KCTD9, EYA2, EFNB1, FKBPL, GNG5, SYCE2, VEPH1, SHKBP1, AMPD1, RCN1, EPHX2, FGF2, BUB1B, CEP112, TNIP1, PPP1R35, TYW3, IFT122, ZBTB42, TKTL1, SULT1C4, RFX5, GNPDA1, FOXJ1, KIF15, EXO1, AMMECR1, FZD7, SMARCD2, IFT80, NEUROD1, IPO8, POLD1, P4HA1, TCTN3, VAT1L, FBXO36, DACH1, SRI, MXRA8, IL17RE, NFKB2, SNX24, C1orf94, SLC71A2, ENO3, DMC1, TIMELESS, GADD45A, BSX, TRIP6, ARHGEF5, ANGPT2, KIF11, PLPBP, NEMP1, BTG3, RPGR, KCTD14, RCC2, PAM, DNMT3B, GPR180, XG, CLN6, MCM8, SMC4, LPAR4, UGT1A9, TSPAN11, LITAF, OMA1, ITGA5, ARHGEF39, BRCA2, MMS22L, OXNAD1, NES, IGSF5, SLC2A4RG, SLC16A10, FBN2, DRC10, MTM1, MCM4, C22orf39, DNAAF3, COG2, MYBL1, ADAMTS18, EFCAB11, STARD4, WARS2, TNFRSF19, ASAP3, XKRX, IL11RA, TMPO, MASTL, APPL2, MNX1, EVI5, GTSE1, DNA2, HRH4, CFAP47, RNF135, KNTC1, PNPT1, IQCK, NHLH1, NUDT6, MSN, EMILIN3, ADAMTS20, SERTAD3, H2AC6, KANK2, C10orf67, MOB3B, SPTSSA, APOBEC2, MTAP, PAPPA, JAG1, SUGCT, ANTXR1, PTTG1, CPOX, PLAUR, MYBL2, CBX2, PCCB, PIMREG, FOXE1, CXCR5, KLHDC4, ASL, NKX2-3, STX11, CLSPN, SLC49A4, POLA1, CRB1, CENPA, DDX3Y, ANO6, ING5, BTBD17, HEBP1, LMNB2, ACSF2, LAD1, CDH5, MAMDC2, PFN4, SHCBP1, MUC13, CDC20, PHKA1, PCCA, UBE2C, CCDC85C, RAD54L, SHMT2, BUB1, KIF19, HSPB1, NUDT13, POC1A, PTGR2, BRIP1, PLIN3, ANG, E2F8, MAK, SPATA6, PYROXD2, RIPK2, TEAD4, CLCN5, UGT1A4, SP8, MALRD1, CDC34, STK33, TERT, HHAT, DRC8, TBL1Y, PARD3, RBM38, SYPL1, LIFR, OCLN, CCND1, PRKCH, PROSER2, TREX2, PARP4, USP40, KIF4A, TRAIP, CDCA3, ADAMTS2, UTY, TEDC1, BAZ1A, FOXP2, ATP10D, C6orf118, SLC1A5, FBXO43, HJURP, AURKA, IRF3, ABCC4, LMX1B, GTF2A1L, AP3B1, DMRTA2, SOX2, PTN, CFAP54, EMP2, PRKD3, BCL6B, NEDD4, E2F1, KIF23, ATP1B4, SHISA3, PRDM5, PPCDC, FAM114A1, RAD51B, VIM, ORAI1, DNAJC24, LIN28B, PDLIM4, IRAK1, HES1, CTNNA1, TNIP2, WDFY1, BCKDHB, TEX101, TNFRSF10D, LATS2, MDK, SPHK1, TRIM21, PLPP3, STX10, LMX1A, ART5, AGTRAP, RFESD, MTFP1, RNF130, KDM5D, POC1B, FGL1, NSUN7, MEGF10, FMNL3, RARRES2, ANKS6, INSM2, TRIM5, ATRAID, MTMR11, TCHP, SVIP, SIGMAR1, ADPRH, MYO3A, TMPRSS5, PALS1, FOXF2, CENPL, DYNC2I2, VCAM1, FANCB, DNAI1, CNGA3, GLP1R, KLHDC8B, TMEM255A, AKT1S1, PKN2, ZRANB3, GGACT, DTL, NKAP, ZNF257, IRF2, PLAG1, ADAM15, GRTP1, PARVA, MDFI, WDR72, CAV3, RFTN2, CTDSPL, LRIG3, PBX2, CUTC, FIRRM, MORC4, CCNA2, MFAP4, SALL4, SLC2A12, MFAP2, MAP3K20, MPHOSPH9, C5, TMEM116, PTPRG, PPIF, LRRC70, SERINC4, CR1L, HPS5, FUBP3, TSPAN4, FBXO7, ADSS1, GOLIM4, POLD3, CCDC102A, LRBA, PHGDH, STXBP3, DHFR, LOXL4, PTGR3, TEKT1, TRMT11, TRIB2, SLC25A20, KIF24, LIG1, EMX1, AJUBA, RCC1, SHCBP1L, PRPS1L1, TMEM31, THOC6, C19orf38, DOCK11, PSPH, ABCB4, CENPC, POFUT3, POLR2C, VASP, SYDE1, OGFOD3, USP9Y, ATOH8, HSPA4L, KIF20A, KIF2C, PDE6G, TMEM140, HMCES, MKS1, DNAH14, FUZ, EFNA4, PPP1R17, BAK1, CAPN6, SARDH, CGAS, GYG2, APEX2, TTC38, ARHGAP42, DOCK1, ENO1, UGT1A7, KIF20B, DIAPH3, RLN2, RNF26, CDC45, SMAD5, GINS4, TACC3, CFAP418, GCFC2, GADD45G, HADH, STK3, MAGT1, SFRP2, TMLHE, MMP14, TPTE, GPSM2, TMEM39A, RGS3, CDT1, CDCA7, RFT1, RUFY1, WEE1, SOX1, B4GALT1, DMRT3, WSCD1, TSPAN10, HS6ST2, SH2D3A, ODAD2, UFL1, IGF2BP1, LRRN1, GLMP, UPK1A, LEF1, VEGFC, CALB2, RPS6KA1, DACH2, SERPINB4, SAPCD2, CENPO, ABHD4, PLK1, ERBB2, KLHDC8A, HOXD4, SDHC, TTYH1, NXN, FAM111A, MBNL3, CKAP2L, RBL1, SLC4A2, PBX3, MCM2, WWTR1, RPS6KB2, PDLIM7, PPIE, NLGN4Y, KLHL31, RTKN2, VGLL3, KIF4B, CDC25B, SHMT1, CDC25C, CTH, GCA, HORMAD2, FAM3D, PLK4, PXDC1, TAGLN2, ZDHHC19, CDYL, TUBB4B, TRIP10, UGT1A10, CENPP, ASCL1, NCAPH, EPHB4, L3HYPDH, TMEM216, DIAPH2, ZIC1, ATL3, SLC60A2, WDR76, HEY1, FXN, HDAC1, CHAF1B, APOM, MCM5, SIX4, NAGA, CCDC8, CLDN19, MAPKAPK3, SCAF11, LHX2, MIS18BP1, BLM, SERPINB7, TMEM255B, VCL, ERBIN, DERL3, GRAMD1C, NUSAP1, GEM, NFKB1, PRC1, CCDC15, SLC37A2, SGO1, BRCA1, DARS2, PSRC1, PKN3, KIF14, NCAPG2, E2F7, CENPM, NT5C, AMT, SFRP1, TMEM67, ZNF724, HPDL, SERPINH1, IL5RA, SYCP1, MAT2B, MCCC2, LTBP1, RAVER2, TTC23, EXT1, ASPM, ZDHHC20, NEK9, TSHR, ADA2, SUCLG2, RPL41, SLC16A9, ROR2, BAIAP2L1, EMX2, ARHGAP19, MTTP, COL4A6, KXD1, RDM1, PCBD2, AURKB, CNPY1, KCNE3, CDCA5, IGFLR1, PTAR1, SLC31A1, DKKL1, ITGB8, TYSND1, CHST14, ATAD2, CPT2, FUCA2, ITGA2B, CENPI, ERAP1, RFXANK, SLC25A43, DCPS, KIRREL2, C10orf105, GLB1L, SOX3, SAXO6, COQ9, PITX2, TNFRSF10B, FANCG, DIPK2A, CATSPER3, PSKH1, GXYLT2, NRARP, SMO, LOXL1, OR2A7, TMEM47, LRRC42, FRMD6, ADIPOR2, PDGFD, METTL15, AEN, DCDC1, GULP1, TEAD3, CD164, AK7, KCTD6, ABHD3, TNFRSF11B, CD72, TPX2, AMBN, FZD9, CCNJL, NSRP1, NET1, UGT1A6, ZIC3, PAFAH2, CD82, PAK4, ILK, UGT1A8, SLC16A3, TTC12, HEATR5A, TRPC6, RAB27A, ZNG1E, SNX1, GPC4, TMEM170A, BCL2L14, MYO6, TFPI2, ARHGEF19, JAM3, MTBP, TOP2A, IER2, JAM2, SKP2, TOR1AIP1, REEP4, RIT1, DHODH, PDCD7, NOG, RHOJ, SWAP70, PRTG, PLOD2, MXD3, MCM3, B3GNT8, WDFY2, AVPR1B, LTO1, FAM181A, COL9A3, TMEM91, UACA, CAPG, SLC25A39, DEPDC4, DLL1, NLRP14, SPART, UHRF1, CYYR1, FANCD2, BTN2A2, MCM7, C11orf65, RASSF10, H4C12, LFNG, CARD8, ELF4, ASPSCR1, TMSB4Y, C22orf15, ESYT1, ZNF730, RPP25L, RUMY2, PHF10, FBXL13, WNT5A, HMCN1, VWA3B, CAPN2, PIM3, ITGA6, E2F3, NEUROG2, WNT7B, FKBP9, NEK2, ITPRIPL1, ADAMTS12, ZEB1, GPC6, COMP, PHTF1, SKA1, MRE11, RADX, MSI2, COL1A1, TMEM123, DHRSX, ZNF726, MDFIC, TBX4, AIF1L, QKI, CXCL6, TP53I13, SACK1D, SPINDOC, MAP7D3, PKMYT1, CDK2, INAVA, ERCC6L, ARID3C, USH1C, CCDC74A, DSG2, COMMD4, NR2E1, PALD1, TNFRSF1A, WDR49, PRKG1, SLC7A3, GNAI2, FZD2, DNAH11, H2BC12, SERPING1, VKORC1, EOMES, GLDC, DOK1, POLA2, H2BC26, CNTLN, NEUROD4, MED11, CHMP4B, ZNF563, TCP11, GALNT12, UGT1A5, C7orf33, FLRT3, H2AX, PDLIM1, SERTAD4, GUSB, CEP83, ENOSF1, TIMP1, SPC24, NFE2L2, UBE2T, YAP1, HACE1, POU5F1, P2RY1, NEDD1, THSD1, COQ8B, GEN1, PIK3C2A, HMG20B, ORC1, TNNI2, PAWR, SNRPA, PDLIM3, PAX6, LYPD6, CALD1, MFNG, PDPN, PPT2, CTDSP1, MKLN1, TBL1X, FKBP10, IFRD2, CMTM3, ZNF521, CDCA2, CETP, RNASE4

Column: Supplemental_Material3.xlsx-Module_genes-brown
Genes (789): MACO1, CCDC112, ZNF354A, SMARCA1, RNMT, ZNF606, XPR1, LIPJ, PEDS1-UBE2V1, ZNF354C, NDUFAF5, PUS7L, TMEM183A, DDX5, ARPC2, TMEM92, PIK3CA, PHF14, PAQR3, IFI16, KRABD4, EML4, CAPRIN1, VPS8, SOX5, MORC3, RRAGB, YTHDF2, ZUP1, ZC2HC1A, CAV1, STRADB, AZIN1, TSPAN2, ZNF614, TMEM87A, WDCP, DYM, NIPSNAP1, ZNF28, TAF9, HCRTR2, GPR22, CNOT4, PAPSS1, RABEP1, FERRY3, DHX57, SEL1L2, NBAS, ZNF41, ZBTB35, ZNF30, LIN7A, ARG2, ZNF622, DCAF12, LDHAL6A, PDE1A, PPP2R2B, LIN7C, PHACTR3, GDF5, KRT13, PPP2R2D, AGL, FBXO11, SNIP1, ZNF772, ELMOD1, SKIC3, RUFY3, SLC17A5, CCNG2, ZP2, SEC31A, GPATCH1, C8orf34, OS9, ZFP3, ZNF25, TBC1D12, SCAND3, EXT2, ZNF439, CDKL2, ZNF140, KHDRBS1, C6orf62, ZNF595, HEATR3, ZNF540, GPM6A, RAB30, TRAM1L1, KRT32, ZNF136, POU1F1, ZFP1, ZNF512, TMEM74, RBM18, ZNF23, SESTD1, ZNF233, GPN1, ZNF582, GUCY1A1, PKD2L2, TRIM43, CADM1, RPGRIP1, TMC2, CNOT8, LEPROTL1, NDNF, TRIM13, ZNF627, SLC17A8, SENP8, TMEM169, EIF2S3, SVOPL, TIPARP, TMPRSS12, ZFP14, ZFP2, BCLAF3, UBE2D1, ZNF501, ACKR3, MINDY3, KANSL1L, NUP42, ST18, CSNK2A1, USP15, ZKSCAN5, PTDSS1, CCDC82, TYW2, SEC63, ZNF461, VTA1, EIF2B3, KPNA5, SYT4, YTHDC1, FASTKD3, ZNF670, DDX20, OBI1, CRK, HSPA1L, PLCL2, BBOF1, GNAI1, ANKAR, FAM135A, ZNF112, ZNF674, ZDHHC2, COMMD2, JAK2, PHTF2, FNBP1L, MSL3, CCDC32, KIAA1191, PABPC3, DCAF17, FAM107B, RNF212, CSGALNACT2, HOXC10, FOXD4L1, FAM181B, ZNF518B, USP37, SGCB, OXSR1, UBXN2B, ELAVL4, ZMYM4, ARL15, ZNF525, MAP10, ZNF761, CCDC122, UBE3A, SLC10A2, LEO1, LETMD1, ZNF223, ZNF638, PBRM1, NLRP11, CYRIA, RSPH6A, ZFP37, MSMO1, ATG4A, KRTAP3-2, POLR2B, ZNF429, DEFB136, SAMHD1, CLASP2, NCOA4, SP4, SLU7, DNAJB7, EXOC6, ZNF155, EHBP1, FCHO2, FOXR1, DHX29, HYCC1, PPIP5K2, CLHC1, KIT, ZNF18, PGBD1, MMAA, ZNF487, HSPA8, FYTTD1, CDC16, TUSC3, PPP1R11, RINL, SOX30, ZFP28, KRT31, ZNF669, ZNF770, OSTM1, ZNF529, ADGRG6, NAA30, BBS9, ZNF3, GET1, SLC38A9, KDM1A, SPOP, OR6B2, ZNF568, KRT34, ZNF682, ZNF189, KLHL9, CBLB, STRN3, RNF146, B3GALT2, RNGTT, POP1, GSDMA, ZNF658, TLDC2, NLN, DAAM1, KLHL20, ATXN10, GFPT1, RCHY1, LCMT1, RRAGC, ZNF737, PKD1L3, OGFOD1, AFTPH, ZNF235, ZNF322, ZNF510, KCNB2, TADA1, MORC1, TMEM69, RPS6KC1, PIK3R3, ZNF416, FEM1C, PPP2R3A, SUMO4, TPP2, SMG8, ZHX1, ELP1, MSRA, TCEAL2, ZNF583, FARSB, DOK6, GOSR2, CAGE1, AIM2, ZNF84, ZNF624, ASTE1, BMI1, ZNF780A, MAPK6, HCFC2, FBXO30, RNF20, GPR19, PYROXD1, COXFA4L3, SNX12, MATCAP2, TDRD3, GALR2, SWT1, EFCAB5, EXOC1, ARL17A, EPHA7, PP2D1, TCERG1L, LCMT2, ANAPC4, PAPOLG, RBMXL1, PSME3IP1, NAA35, TMEM81, BIVM, TGS1, ZNF45, ZSCAN26, ZNF320, RBM48, SPAST, ZNF546, FASTKD5, POLR2J2, XPNPEP1, BTN3A1, TTF1, TSPAN13, PTP4A1, DGAT2L6, ANKRD13C, SAR1A, RAB9B, ZNF527, GPHN, WDR44, DKK4, ZNF124, ZBTB5, LRCH2, RNF19A, DDX25, LRRC49, ZNRF2, CORO1C, C9orf72, YTHDF3, ARID4A, SETDB1, MAPK8, PEX3, TDG, GSTM2, KLHL23, ZNF200, AKT3, SH3GL2, FBXO25, ZFP82, MLH3, CD200, ALAS1, KHDRBS2, ZNF354B, ANKMY2, SHTN1, WDSUB1, DEFB126, FIG4, HBEGF, EPM2AIP1, ZNF300, SPIN2A, CAPN7, ZNF185, ZNF766, ULK4, UBA6, NKAPL, UTP4, WDR47, PNMA1, NIPSNAP3B, ZNF667, NOL4, KMT5B, SIRPB2, TERF2, CEP63, SYNC, ADGRB3, RSPRY1, HENMT1, TBC1D19, ZNF33A, INTS10, SUCNR1, HPS3, PTBP3, MMGT1, KLHL8, INTS7, RXYLT1, GSC2, CCDC50, SMAP1, ZFP30, CRY1, U2SURP, ZNF765, NPR3, LRP12, ELAVL2, PATE1, HECTD2, ZNF148, CCDC169, MRPS27, HDX, ZNF773, PTCHD3, CTR9, ZNF180, XPO5, MTHFD1L, ESCO1, PPP2R5E, INIP, ZNF599, OR10G3, PSMD1, OSBPL8, AK9, ZNF195, BRCC3, ZDHHC3, INPP5F, CLDN14, CUL4B, EDRF1, STYX, BCLAF1, TTC23L, MLLT3, PMM2, NSUN3, PRG4, DNAJC18, GOLGA5, TMEM184C, TXNDC16, TMEM161B, CCDC73, ZNF626, NPEPPS, ELF2, EXOC2, GARNL3, ACTR8, ZNF711, COA7, LTV1, ZNF345, CDH6, MAP4K5, CCNI, SEMA3A, ZNF211, ATOSA, MTERF1, ZNF616, TMOD3, GDPD1, LRRC37A, ST8SIA4, USP47, FEM1B, ZNF558, VSIG4, NXF3, RGPD2, METTL6, MBOAT2, VIPAS39, ZNF701, FAM184A, PRKAR2A, LIPI, GPD2, UBA5, MCU, NEK1, ASB7, DHX36, SFXN4, OGT, TTC13, ZNF286A, NREP, EPC1, FSD1L, PAFAH1B2, BCAT1, SYT14, RMC1, PSEN1, ALKBH8, SMIM14, ATMIN, TMEM192, MPHOSPH10, ACAT1, PTBP2, PANK3, KRTAP3-1, JRKL, ZFP69B, FSTL5, ACVR2A, STX7, PELI1, CCSAP, NFIL3, RPL10L, RNASEH1, DYNC1I2, OSBPL11, RBM45, PSMA8, RAD17, ZNF292, CCZ1B, ZNF75A, FAABTP, SLC6A15, ZNF311, RBPJ, COP1, TATDN3, ZNF607, C5orf47, ZNF566, PFKM, ANKRD45, MICU1, ATP6V0D2, PDGFC, ARB2A, TIPRL, TMED6, LIPF, CEP120, CSDE1, HERC4, KLB, A4GNT, HSF2, GLRX, VDAC3, UTP25, SLC38A2, ZNF485, DBR1, SRPK1, ZNF708, ZNF430, ZNF419, NBPF3, SLC35A1, LRPPRC, PCDHB15, SLC25A17, ZNF17, EHHADH, AGBL3, EPC2, ZNF19, ZNF569, WDR36, PRUNE1, RABGEF1, SCYL2, TRAPPC11, UFM1, SENP7, SIRT1, KIF2A, ASB8, TAF2, GRIA1, PLK2, ZNF684, IFRD1, KPNA1, MED17, MIER3, FBXO38, CDC42, LRRC63, IL15, ZNF287, RRN3, TNKS2, LDAF1, FASTKD1, SLC35G1, ZBTB6, PTPN2, CFAP141, RFLNA, NT5C2, STAM2, ST6GALNAC3, FDXACB1, SH3GLB1, ZNF175, PGBD2, ANKRA2, NOL8, TERF2IP, KIFAP3, TASOR, LCN2, PRR16, ZNF845, OTOR, PDE4B, HLTF, RNF103, NEUROD6, UBE2H, GGNBP2, ZNF561, ARFGAP3, FUCA1, PAK2, FAM8A1, TANGO6, FSIP1, ZNF493, FGF13, DCTN4, ABHD17B, BACE2, SLC39A6, EIF5B, UBE2J1, TBC1D32, RBM12, CLK1, HMGCLL1, SLC35A3, CNOT2, RUNDC3B, SLC35G4, KRTAP9-7, ZNF782, ZNF225, ZNF35, ZNF280D, C9orf78, ZNF14, ZNF134, GNPNAT1, LCE4A, CCDC7, LRRC28, ZNF716, ZNF181, ZNF415, EIF4G2, MEOX1, TOP2B, POLR1B, PKIA, LETM2, SLBP, SETMAR, KHDRBS3, CGGBP1, RAB39B, TCAIM, RNPC3, ZNF436, TRAPPC2, ASH2L, SPATS2, PICALM, RAB1A, TXNDC15, PRKAB2, ZNF468, IREB2, ZBTB41, PRKAR2B, SPIN3, MTMR1, KLHL5, YWHAZ, EIF4B, RAB33B, ZMYM2, KBTBD8, ZNF182, TOMM20L, USP33, ZNF749, NMT2, RND3, USPL1, PHF20L1, PALB2, ERCC4, ZNF33B, ASNS, TMEFF1, ZMYND11, CIRBP, ARPC5, NR1H4, SUDS3, MAGEH1, NELL2, RWDD2A, IFT38, UBFD1, UBE2A, EPRS1, DPP4, ZNF491, B3GALNT1, MBTD1, ZNF26, MRFAP1L1, POLR3B, CAVIN4, CEP41, RTN4, UTP6, LCORL, VEZT, ZNF480, CUL5, CCNB3, LRIF1, HMG20A, IBTK, ZNF91, ZNF268, MED23, OR5M8, LEMD3, CEP19, GSPT2, HTR3D, DDX3X, ABCD2, ATP13A3, GLRA2, ZNF714, NUDT3, AMIGO2, GSTA4, ZNF790, KCNRG, ZNF776, STT3B, DRC9, ZNF502, SETD4, NOVA1, RUFY2, ZNF551, AGTPBP1

Column: Supplemental_Material3.xlsx-Module_genes-yellow
Genes (788): C9orf85, C18orf21, RUVBL1, GNAI3, COPB2, ANKRD49, MFAP1, HNRNPU, HNRNPK, CLIC4, PARP11, SLC18A2, ASF1A, DDX21, HNRNPH3, TP53RK, SP3, TSR1, MED21, PHOSPHO2, VDAC2, CFAP97, ALDH18A1, UBA2, UTP3, ATXN3, CEP76, ING2, GTF2E2, PCNX4, MOSPD1, PLGRKT, SKA2, TBC1D23, SLC36A4, CEP78, ANP32A, KARS1, ZNF567, ORMDL1, RBM39, CCDC178, DNAJA1, SMN1, CWC22, ZNF143, EIF2S2, CDK7, SCFD1, ARMC1, MRPL44, GTF2B, WDR48, COX7A2L, BIRC2, GMPR2, DLD, CHD1, DDX18, NTAQ1, GGPS1, COQ7, RMP64, ZWILCH, CEP57L1, SPATA17, SETDB2, LRRC40, GSR, CCT6A, PRORP, AP3S2, ATP5F1B, MCTS1, VIRMA, SSR1, CRNKL1, FAM114A2, ZNF254, ERP29, TIGD2, RSL24D1, ERCC8, ATP1B3, ZNF207, MAPDA, MISO1, SMN2, SMU1, RPAP3, SASS6, PPIG, FRG1, ORC3, TTC21B, ZIK1, NRDC, CASP3, H2BC21, CCDC117, WDR89, DYNLT1, MMUT, ZNF230, USO1, MRPS10, COQ2, CAPZA2, ZNF700, ARPC3, LAMC2, FASTKD2, RPN1, RNF138, TANK, OLA1, NONO, GTF2E1, ZNF681, CDKL3, NCBP2, TNPO1, STX18, ARMCX5, THAP1, DDX1, UBE2L3, HNRNPDL, RIOK1, DAP3, DYNC1LI1, ZNF277, RPL22, SENP1, CDC123, PSMD7, ARF4, NDUFA5, POLR3GL, ANKRD37, QRSL1, ABHD10, DNALI1, CEP57, ZCCHC10, AGPS, LYPLA1, BLOC1S2, NARS2, MED4, KDELR2, DHFR2, UBE2V2, ZNF649, WTAP, VPS26A, IMMT, EXTL2, MORF4L2, ATG3, IPMK, CIAPIN1, DUS4L, XIRP2, ZDHHC15, CEBPZ, GGH, SET, DUSP11, ELMOD2, SDCBP, TAF11, ODF2L, HNRNPH2, TRMT5, ERP44, DSTN, PPIL1, GLT8D1, TPGS2, PRKAA1, IFT81, SMNDC1, FKBP7, LCA5, ZNF548, HS2ST1, MBD4, CSE1L, C1orf21, NUDT21, HAUS2, CHIC2, SYNCRIP, GNPAT, ATG12, ZMPSTE24, EFCAB10, NEK11, OXSM, NDC1, CWF19L2, TRAPPC3, IK, ZDHHC6, MATR3, HNRNPH1, MSANTD3, ZNF420, ZNF678, SUCO, MTDH, TMEM68, SRP19, EIF3C, GSPT1, ZSWIM2, DNAJB6, GOLPH3, PPP2R2A, ATL2, DPH3, VRK1, RIOK2, MED6, GTPBP10, THNSL1, TRIP4, RNF113A, PACRGL, IFT88, SUPT16H, SAMTOR, LARP4, PMS1, BZW1, SNX14, DYNLL1, POLR1F, MTHFD2, CHORDC1, ZNF675, SMC6, ZNF227, ZNF654, YME1L1, EEF1AKMT2, DNAAF2, RAMAC, MTX2, ABRACL, TIGD1, ZNF214, EFNA1, PIGH, PRPF4, ZMAT2, TRDMT1, PSMA1, SPIN2B, UBE2V1, GTPBP8, UBE2E1, TIGD7, CAND1, MTNAP1, FSAF1, AIDA, SUMO2, LUC7L2, PRPSAP2, FBXO4, TMEM254, BZW2, ARMCX1, UBE2E3, CAMLG, MGAT2, MEMO1, COMMD3, FIP1L1, ZMYM5, TSG101, EXOC5, AGPAT5, MED7, TCEAL4, AASDH, COIL, WDR75, PSMD10, GTPBP4, MYEF2, COPG2, PIK3C3, PPP4R3B, MYL2, KRTAP27-1, SMAD4, NCBP1, APPBP2, UAP1, NRAS, BCL10, SUMO3, HDIP1, ZNF138, SMC3, NUCB2, PDSS1, ZNF559, ANKEF1, ZNG1B, NOL11, ZNG1A, PNPLA8, HAUS3, XPA, RBM34, FAM177A1, PPP4R3A, RSRP1, ZNF644, THUMPD3, METTL14, PPIL6, EIF1AX, IRAK4, PCMTD1, PAPOLA, MOB4, NUDT11, ASAH2B, IFIT5, CDC7, METAP1, ZNF738, WDR43, COPB1, EIF3E, PUM3, ZNF571, PYM1, ESF1, HSPA13, CNIH1, IDH1, MRPS35, ZNF184, BPGM, SNW1, TTC9C, PUS3, ZNF92, MFF, ZNF613, SND1, STARD3NL, TBCE, ALG6, RSU1, TBC1D7, FCF1, KIAA1586, CSTF2T, KIAA1143, CSTF3, NAA15, CEBPG, FUS, HTATSF1, ZNF267, TAF7, CDK8, ABCB7, RBM3, SHQ1, DR1, RAB10, TMEM50A, ZNF232, G2E3, TSLIG2, CIRSR, SPRTN, DNTTIP2, KIN, CLN5, VCF2, RBP1, ISOC1, CHRNA5, DNAJB11, DDX10, GTF2H5, RMND1, SF3B1, NUP88, NIPSNAP3A, EIF1, ZNF610, POLR3F, ECD, OSBPL9, RNF2, UTP15, MBIP, COPS3, GMDS, VTCN1, PSIP1, ST13, OSER1, SLC35B3, SDE2, EFCAB7, QNG1, CBX3, RASGEF1B, PSPC1, MRPL30, RSL1D1, CFHR1, SPG21, IARS1, SEC22A, ASNSD1, IPO7, ASB3, UBR7, RAD1, FAM204A, LRRCC1, PPID, TMED2, CCDC90B, MMADHC, YAE1, RWDD4, C17orf75, GTF3C3, MCPH1, SMIM15, CTDSPL2, LIAS, SMARCE1, BFAR, CDKN2AIP, TRMT6, HNRNPR, SNAPC3, UBA3, ZC3H15, TXNL4B, RBM22, PDCL, H3-3A, RBBP4, HELQ, DIS3, PLRG1, CNOT7, PBDC1, CCT4, DTD2, PRKRA, MINPP1, ODR4, THAP2, ZNF799, HDAC2, YAF2, NUP133, PRPF18, TCP1, OTULINL, TAF1A, NME7, GPATCH2, GPBP1, PSMD12, ASCC1, RINT1, LACTB, DNAJC10, KPNA3, PAIP1, PDIA3, UBE2D2, RALA, RBMX2, YWHAQ, PA2G4, CWC27, CMSS1, INTS6, SNX4, PIBF1, NKAPD1, CFL2, DENR, DYDC1, GART, ME2, KPNA4, USP16, SRPRB, TARS1, DDX59, CD300A, MEAF6, GORAB, CSNK1G3, ZNF273, MTREX, EIF4E2, RWDD3, MRPL50, SERBP1, THADA, ZNF677, CUL3, PHKB, CCT2, CYB5R4, MIOS, STK17A, MRPL42, IPO5, TMSB10, TXNRD1, EIF4E, PNO1, GALNT1, YBEY, AIMP1, SSR3, NUCLEOLIN, RIOK3, GLOD4, ZBTB33, PHF6, ZNF24, ZNF484, CDC5L, CNOT10, CAP1, HSF2BP, ADPRM, DNAJC2, RARS1, CSNK1A1, TTC33, APTX, EIF3J, MED10, FAM32A, CEP20, UBE2Q2, NHEJ1, PIGX, NAMPT, ORC4, DCTN6, ATG5, GTF2F2, GNPDA2, SLC24A5, POLR1E, PDRG1, GPATCH11, UBE2D3, TMEM59, ABRAXAS1, RAB23, XRCC5, KLHL7, FAM221A, OSGEPL1, LNP1, CCT8, POLK, TAF12, SMARCAD1, RAC1, DCAF13, PMPCB, VPS35, MTCH2, TTC27, CCDC91, TAF5, PPHLN1, GNA13, NSA2, LZIC, DDX52, STRBP, VPS45, ZNF830, CFDP1, SRP54, MRPL45, WRN, TRA2A, RAP1A, HMGN4, MIER1, CDKN1B, PAK1IP1, POLR1D, MORF4L1, PRPF38B, AP3S1, NSMCE3, DHX15, SIRAL1, INTS13, YWHAE, COG5, MAPRE1, HYLS1, ZNF85, NAP1L4, TUBD1, IVNS1ABP, EIF4E3, MAP2K6, COPS2, CDH17, NOP58, GOLGA7, AZI2, BTF3L4, CASP8AP2, USP3, SF3A3, AP1S2, AGGF1, RRAS2, POLB, CSNK1A1L, BLOC1S6, TBPL1, CUL1, PFDN2, ARMCX6, NGDN, ARL6IP1, MIPOL1, XTBD1, HACD3, GALK2, MAP3K7, ZNF107, SRFBP1, RBMX, ABCE1, GNL2, AP3M1, SCLT1, RPP38, N4BP2L2, RPAP2, FANCL, EIF2A, ACTR6, LCTL, FH, CCDC148, PSME3, LYRM1, ZMYM6, ACBD6, ARSK, B3GNT5, MRPS17, EAPP, C1GALT1, NUDCD1, ARL2BP, WDR70, TXNL1, CCNC, CXorf58, LARS1, PIGN, PTCD2, BNIP2, YIPF4, CFAP68, NIFK, PSMG2, SMYD3, DHX9, STAG1, MSH3, TDP2, PWP1, KLHDC2, XRN2, UIMC1, GDI2, UBE2N, ACTR10, BBS10, EBAG9, SVBP, WDR12, DCK, SRP72, METTL9, IFT52, ACTR3, UCHL3, TAF15, EXOG, TRMT10C, ORC5, RNF8, COX19, ZBED8L, ZNF90, TWF1, TTC5, SLC30A5, ZBED5, IFT46, LAMTOR3, SNX6, NMD3, SDHAF2, CEP15, GABPA, MCMBP, ZNF620, FUBP1, PSMC1, PGM3, TIAL1, SUPT3H, LYSMD3, SMS, MSANTD4, ZCCHC7, PGRMC1, ATP5F1A, TMEM167A, MYNN, ZRANB2, ZNF20, TEX10, GLIPR1L2, MRPL35, FAM76B, ZNF519, PLAA, OR5M3, GNL3, UQCRC2, TSN, BNIP3L, STRAP, WDR5B, VAPA, FAF1, FIGNL1, METAP2, ABCD3, PPM1G, IGBP1, ZBTB14, FNTA, AP1AR, WDR3, RECQL, KATNBL1, ELP2, SDCCAG8, DDX47, C1QBP, COQ3, DIMT1, ZFAND6, EED, PTMA, TRIQK, TIMM9
